Source: Rummagene, which extracts columns of genes from supplementary tables. Genes are given as human symbols even where the study used another organism, and not in the table's order.

Genes (18): FADD, PRKDC, BRCA1, PDCD4, KIF22, RING1, LIG1, PARP1, RAD51, NEIL2, LIG4, PTPN4, RCC2, E2F8, RBBP8, CDK6, HMGB1, E2F7
Column: fgene-13-850038.nxml--Targets
Caption: apoptosis (Figures 2–4), and the target genes of miRNAs in DDR is shown in **Table 1**  The roles of microRNAs and their targets in DNA damage responseCyclin D1CDK6E2F7E2F8NRP-1KIF22CDK inhibitor 2ACyclin-dependent kinase-like 2RCC2Cyclin B2Cyclin B1PARP-1NEIL2CTIPBRCA1RING1RAD51PRKDCLIG1LIG4PTPN4Fap-1PDCD4Phosphate and tensin homology deleted on chromosome 10FADDMAPKK kinase 9HMGB1

Paper: PMC9110863
